Paper: PMC6679089
Source: Rummagene, which extracts columns of genes from supplementary tables. Genes are given as human symbols even where the study used another organism, and not in the table's order.

Column: ijms-20-03472.nxml--Assay
Caption: ULPB-3, MICA, and MICB and for beta2-microglobulin (B2M) as a reference gene are in **Table 1**  Primers used for the detection of NKG2D ligands and reference gene expressionMICAMICBULBP1ULBP2ULBP3B2M
Genes (6): ULBP1 ULBP3 ULBP2 MICA B2M MICB
